Paper: PMC11927289
Gene lists read by software from the paper's tables and supplementary files (Rummagene). Names were converted to human gene symbols, whatever the organism studied; row order is not kept.

Column: 12935_2025_3747_MOESM1_ESM.xlsx-Tabel_S2-gene
Genes (1282): IFIH1 LAMB1 UBA7 LOXL1 MGST2 TLR2 HLA-DRB1 CBR1 MYO1F SGSM1 PARP9 CCN1 MACROH2A2 MAST1 FYB1 SLC7A14 USH1C ARC GABBR1 PRR36 IGFBP2 TNFAIP6 GMFG TLR1 C4A SIPA1 LPAR1 LHFPL4 CCDC92B HCK SERPINB8 SMPD3 CFI LYZ KDELR1 TRH KCNJ9 NUSAP1 RTN1 LRRTM2 BRINP1 SEZ6L NNMT LSP1 PROCR GPR37 JPH4 ZYX CPVL AKR1C3 ITGB1 SH3GL2 LRRTM3 FSTL1 SLIT1 TNFRSF12A SERTAD1 SERP2 FBLL1 TPPP3 GRID1 ELAVL2 EMP3 C14orf132 LCP2 SLC12A7 BASP1 JUN LASP1NB TIMP1 LTBP1 SLC6A1 CTSZ RUNX1 SMIM3 CHI3L2 GNG4 HSPB1 STAT1 RGN TCIRG1 IL1B LRRC55 TNFRSF11B RGS19 LUM PAMR1 IFITM10 TMEM176A CSRP1 TUBB6 UNC79 LIF SOX8 STAB1 SCIN ISG15 LTF CEBPB SOD3 B2M EGR1 MSN HERC5 C2 BIN2 CSF1R PLCB2 RGS10 HSPB6 SYK ADAMTS1 B3GNT7 RAB36 CPNE5 ELFN2 SPRY1 CELF3 HLA-DRA LITAF F3 ANXA5 FAM13C SFRP4 APLN ITPRIPL2 SLC8A3 RGMB CNR1 SERPINH1 F13A1 CNN3 FNBP1L KIF2C IQSEC3 HLA-DQA1 CUX2 ADARB2 SAMSN1 SIGLEC14 SLC17A8 PYGL OCIAD2 FPR3 DCTD ARFGEF3 LST1 LGR6 CYFIP1 LILRB4 SCN3A CLEC4F RAB34 RIPPLY2 DPYSL4 SYNM EVA1C MYOF PIK3CD CD69 ST14 FAM163B ST6GAL2 CDH22 SH3BGRL3 TRIB1 LAIR1 SERPING1 ASIC4 RNASET2 RAMP3 DPEP1 SCG3 NSG2 BTN3A2 ANGPTL2 RHBDF2 SPINK8 F11R PYCARD SLC16A3 FGFRL1 CSPG5 FLNA DLL1 CRYZ MB21D2 PLOD2 CASQ1 RAB32 CALCRL PLD4 NTNG2 PAK3 GLMP CD248 USP54 MFAP4 SFRP2 TTLL12 TUBA1C HBB RHOC PLEKHA4 HLA-C C5AR1 C3AR1 GRIK1 CDH10 GBP4 HSF4 IGF2 APBB1IP WAS GPR158 FBXO17 DDIT4 NAGA TNR EYA2 CDCA8 MX1 DENND3 PTTG1 KIF3C RBMS1 SLA SLC25A27 FCGBP SLAMF8 CD44 OSMR TSPYL2 SPATA6 CCL5 PLXND1 GNAL UNC80 TBC1D10A STAT5A FMNL1 AEBP1 ECE1 NPC2 ISLR CELSR3 SYNGR2 AMZ1 PAK5 TACC3 LGALS3BP RND2 FIBIN BTBD17 PDGFB XKR7 FOXJ1 TFPI HLA-B TRIM22 SPRY4 LRIG1 OLFML2B CXXC4 CPLX2 BEST3 HLA-DQA2 ATP8A1 PLAU ARL4C RCSD1 BGN PHACTR3 CITED1 HRH1 GPR34 CYBA IFITM2 TEF VAMP8 ELK3 CEBPA GNLY ELF4 CYSTM1 COL1A1 LIMS2 GAP43 BID CD99 KIF21B DYNLT5 COL5A2 YBX3 GJA1 TXLNA GPX8 CRB2 NLRC5 PLS3 ENHO DOCK7 S100A16 TAFA5 CD163 S1PR3 SLC11A1 PLAT SEC61G ADGRE5 ADA2 FOXM1 KIF4A HK2 BRSK2 TNFAIP3 RGR CORO1A RGS16 GALM NGFR LTBR OLR1 IER3 CSTA ADAM9 DISP3 CCNA2 TSPOAP1 RPE65 EMP1 F2RL1 FTL ABAT F5 ANO6 APOL4 CA2 TMEM100 FA2H ARHGAP30 AKAP12 IL18 IGF2BP2 CD74 SCN3B COL9A3 BCR NXPH1 TMEM63C KLF15 SSTR1 SELL VCL GLIPR1 RNASE6 SLC38A1 CHST6 SAMD9L HTATIP2 TGFBI CTTNBP2 CALD1 SEMA6B TYMP RSAD2 LCNL1 RGS1 HCLS1 TCEAL2 THRA CARD19 RBP1 PDGFD SCAMP5 EFNB2 TMBIM1 CFAP90 CFH HLA-DOA APOBR SNCB PID1 MCAM CAPG S100A10 EMILIN3 NDC80 IGFN1 CCDC8 PCED1B NKG7 IFI16 DNM3 IQGAP1 CDC20 HLA-DQB1 NKAIN1 CLVS2 DUSP10 MYH7 IL1R1 APOBEC3C FN1 ALOX5 FRMD3 ADPRH PLPPR1 GPR27 JUNB ADHFE1 SUSD3 SEZ6L2 CAV2 FABP5 FAM110B PLEK SAT1 RCOR2 CRISPLD1 SKAP2 NIBAN1 CEND1 RTN4R ARAP3 DDIT4L ZDHHC11B SEPTIN3 DNAJC12 FCGR1A SMIM45 MFNG IGFBP3 RAC2 CTSC SLC1A1 KIF26A AMH CAMK2N2 FXYD6 CSDC2 DSCAM C16orf89 BTK HPCAL4 SPRY2 SULF2 PARVG MATN2 LAPTM5 BRINP2 PIANP CHRM4 DLL3 SHD COL14A1 SERPINB1 FABP7 RDH10 LY96 CALN1 SCRT2 EVA1B LAMA2 TLR7 C1RL PLAAT4 HIP1R NAP1L2 LHFPL6 SMC4 FCGR3A MS4A7 CORO6 PLP2 CAPN5 CD109 KCNIP3 NECTIN1 RPS6KA1 NKD1 RAB3C CCL2 HLA-A RNASE2 NRSN1 ZFR2 IGFBP5 CAV1 CD93 MMP14 S100A4 RUNDC3A FHDC1 RFTN1 BCL7A CD86 CNTNAP2 POGLUT3 TYROBP RRM2 SHISA6 PLCE1 EVI2B MARCHF4 ARHGAP25 WSCD2 C1QC CYBB GPSM3 PSD CXCL14 INPP5D TIPE2 ANKRD35 IFITM1 CA10 CALHM6 RGS11 TNFRSF1B FBLN1 GJC1 TSPO CRTAC1 ASF1B SYNPO ARSD CPQ TMEM185B KLHL32 MEGF11 FCHSD2 AMIGO2 SVOP TSTD1 TBXAS1 TRIM67 MMP9 TNNT1 UGT8 GALNT13 MAPK8IP2 ST8SIA4 STX1B ADM CCR1 LATS2 CPLX1 LRRK2 CADM2 NAMPT MN1 TMEM179 IRF8 SMAD9 VAV1 RUBCNL FCER1G RAP2A LRRC8A CD300A WLS SULF1 FCGRT LYN DDR2 TMEM119 CD52 GPNMB SERINC2 ITGA3 LAMC1 BMP2 DEPP1 ANXA2 GBP1 SERPINE1 ITGA5 HLA-DPB1 FGFBP3 SELPLG ARHGAP18 SPOCD1 MAN1C1 C1QA ADGRB3 SCD5 ATCAY FPR1 TMEM271 C1orf54 MYL9 NDRG2 XKR8 MOXD1 TPM4 NCF4 ITGAM HDAC1 KIAA1755 YAP1 S100A9 CASP4 C4B SLC43A3 HOXD9 SAMD11 ASS1 LOXL2 GDF15 SLC8A2 UNC5A LRRC75B S100A8 ALDH5A1 FXYD5 FSD1 LHFPL2 FCGR2A S100A6 GABRA3 ICAM1 FKBP9 CD37 THBD SLC16A4 SWAP70 NQO1 FERMT1 RARRES2 NEK6 GAREM2 SSTR2 PRLHR PPIC LPAR5 GPRIN1 CAP2 ABRACL NCOR2 CD276 MICALL2 PBK POSTN IFI44L CEBPD FILIP1L DIRAS3 TNFRSF19 COLEC12 MT1M UCP2 PGF CTF1 QNG1 SPATS2L MCUB PDE2A AHR KCNE4 TMEM151B SOD2 NRXN1 CNRIP1 PECAM1 HOPX BCAT1 HLA-F FGL2 KCNB1 DPYD DRAXIN HLA-DMB DGCR6 BTN2A2 KPNA2 ACTL6B VAV3 FHL3 RASL10A PLPPR3 SAPCD2 SERTAD3 CIMAP3 BEX1 P3H2 HMOX1 SLITRK1 WEE1 MAOB HIF3A ITGAL TNFRSF14 ZNF217 PARP12 TNK2 UBE2C TNFRSF1A ARID5A DYNLT3 PLK3 GPR183 GAL3ST4 GDAP1L1 AQP4 COL11A1 EFS CYTH4 SRRM3 NNAT TOP2A SYP SH3GLB1 PKIB APOL1 H2BC12 C1orf162 NR2E1 ZNF488 CNGA3 NMNAT2 PCDH15 LPCAT2 CDK5R2 GRIA2 SCD STING1 CACNG2 SASH3 B3GNT5 RPRM CTSS HFE GZMA PDLIM1 PDIA4 GPR17 CBLN1 CASKIN1 KLHL4 ACTN1 HCST LEFTY2 TLX1 JAG1 PADI2 PIRT YPEL4 HS2ST1 TEAD2 GABRB3 NMI DOCK2 IGSF6 DUSP5 ZNF436 FRRS1L PSMB9 DUSP6 MYH9 ABCC3 CELF5 EFEMP2 HDAC4 ASIC1 IGFBP6 OAS2 TMCO4 LUZP2 HAVCR2 CDHR1 NMNAT3 TNFSF10 TMEFF2 PLAUR OPHN1 SMIM18 SRGN SOCS3 TK1 VEPH1 STEAP3 SOCS2 MYD88 DSCAML1 PARP14 ZDHHC22 TMSB4X REPS2 PODXL2 LAMB2 HLA-DQB2 IFITM3 PDLIM3 HPSE2 STK40 FUCA2 GEM SHKBP1 EMB AMER2 SNX10 DNALI1 CSF3R SELENON GRIN1 CD14 DLGAP1 KCNK3 SLC1A5 TM4SF1 DOCK8 MS4A6A TMEM255A CD58 MAPT MVP SEL1L3 TYMS IL13RA1 H2AC25 CROT SLC24A3 GRIN3A TMEM121B ALDOC TGFBR2 ZDHHC12 WARS1 CDH20 NUDT11 GFRA1 AURKB SPTBN2 ADGRV1 GPR65 ECM2 SPI1 PSTPIP1 GATM RTKN PPP1R1A THEMIS2 WNT7B EHD2 RNF135 PLA2G4A ADAP2 ABI3 SECTM1 DUSP1 GPR162 PDGFA PREX1 FAM114A1 VWA1 HES6 PALD1 OMG S100A3 FGF12 KCNIP2 NPPA NCF2 HDHD3 IQGAP2 LXN PDCD1LG2 CLCF1 DGKK NOG DES TPX2 ST8SIA3 AQP1 ZFP36 CHRM1 PINLYP AIF1 DUSP26 VSIG4 WWTR1 SIGLEC9 TLCD3B IFI44 CASP1 CCR5 CNTFR ECRG4 HERC6 FOSL2 TMIGD3 CCNB2 MS4A4A RAB3IP ASPHD1 SNAP91 SLC44A3 LRATD2 L1CAM PI16 IFNGR2 MTMR11 COL3A1 NALF1 PLSCR1 OTOS LGALS1 COTL1 CACNG4 KLF6 GNG12 ITPKC CARD16 ACAA2 SLAIN1 DCX BLNK SLN LRRC17 OLIG1 MYCN SLC25A48 LGALS9 EMILIN1 MGP MILR1 IL10RA LAP3 ID3 COL8A2 UNC93B1 NEU4 BCAN MRC2 CYBRD1 CDCA7L ARHGDIB ATF3 GPX7 TMSB10 PTPN6 CHRNA4 WASF1 TMT1B CDK2 MARVELD1 PRKCD PIPOX BCL2A1 TSPAN7 CLIC4 PLBD1 COL1A2 OSCAR CD53 SCRT1 WIPF3 SLC2A10 PNPLA4 EVC BHLHE40 GAPT CP VAX2 SCPEP1 ZCCHC24 FOSL1 SHISAL1 FAM181A GSAP COL4A1 S100A11 SHANK2 DEF6 CHGA UPP1 GBP3 VAT1L HAPLN1 TAGLN3 MAP3K7CL OAS3 SQOR PTGS1 PTPRC RHOJ SYDE1 RASAL3 PLA2G5 PLXDC2 ARPC1B SPHKAP EMILIN2 SYN1 CHI3L1 REEP4 ZFP36L2 FBP1 GIMAP4 RHBDL3 CHGB KANK2 CDKN2C LPAR6 CRY2 SLCO2B1 RTP5 PPP1R15A PGAP4 C1QB TEAD4 CLEC2B THBS1 SNORC IRF1 PCOLCE NCKAP1L MST1 MYL12A TREM2 PCBP3 PTGFRN INA TCIM LILRB1 ANKRD22 UNC13A VWF G0S2 HRH3 ALOX5AP LRP4 CD24 APLNR MT1E ACTA2 S100A13 KLRC2 FBXO32 KCNJ11 PRSS23 ITGAX VSTM2A LDHA TGIF1 MAP2 RAB33A GSN FMOD CD302 LY86 KCNN2 AMOTL2 ITGB2 CAMSAP3 OLFML3 EGR2 ACSL6 HMX1 CMTM5 CDK5R1 PROS1 C1S PPCS AMER3 TFRC CRLF1 SRPX2 MMP2 DUSP23 LGALS3 CLIC1 FGF1 SLC2A5 FAM20C LHX5 DPY19L1 LRRC25 SDC4 MAP3K20 HSPG2 PTAFR GIMAP2 CHRNB2 BATF3 TOX CAPZA1 IL4R GRIA4 TRIP6 FAM222A VAMP5 SNAP25 GMPR NECAB2 MSR1 APOL6 BHLHE41 MXRA5 MAGEH1 JPH3 CYP27A1 LRRN1 PTPRT GABRD TGFB1 RNF112 KYAT1 GBP2 CXCL10 A2M TGFB2 EPHB1 EPSTI1 VCAM1 MNDA PDZD4 CSF2RA JAK3 KCNE5 TMEM51 CIITA MYT1 IRF7 PIK3AP1 CX3CR1 SLC25A43 ITGB4 DUSP9 CTBS OAS1 CAVIN1 SIGLEC10 MELK APOBEC3G SLC7A7 PIMREG MATCAP1 ALDH2 PLCB1 GNG5 BCL2L12 PHYHIPL GADD45A RHBDL1 PLOD1 PRPS2 TEX26 LHFPL3 NFAM1 KIF20A TAGLN2 COL5A1 GNS LAT2 LAMA4 HLA-E ELAVL4 IRF5 PTX3 HLA-DRB5 LRRN4CL PDPN KCNQ2 CYTL1 NDN CENPF FAM111A NAP1L3 TUB CD4 MTHFD2 LINGO1 CD84 TOX3 KLHDC8A LRRTM4 ABCC8 SHISA7 GSDMD SYT4 CTHRC1 ENG TENT5A MMD2 DTX3L DEAF1 LCP1 ASAP3 HLA-DMA C1QL1 ETNPPL FES DMRTA2 EPCIP BIRC5 COL6A2 FLNC VIM AGTRAP RHPN2 GLIS3 C3 CSMD3 FERMT3 GABRG1 SUSD5 FBLIM1 FOS ATP6V1G2 GABRG2 ITGA7 CLEC7A HOXC4 HSPA6 GPR173 ATOH8 NPNT CXCR4 BST2 DOK3 MMP24 ARPP21 PDLIM4 IGFBP7 CA3 C1R ARHGAP9 SP100 FKBP5 ATP1A3 TBC1D1 FAM133A FBLN5 PRAM1 ADGRA1 HBA2 TMEM176B VIPR2 HAMP VASP CHADL HTRA3 SLC15A3 MYBL2 EPOP PSMB8 FAIM2 SAMD9 CCNB1 IFI6 ANXA1 EBF4 SERPINA1 COL4A2 ANG IL2RG FOXD1 VASN SMOC1 HLA-DPA1 NKAIN4 TNC TCEA3 GRIK2 SEZ6 LMO2 OASL KIAA0040 OLIG2 HEBP1 FZD6 SNX22 ARHGAP4 PCSK2 SPP1 SERPINF1 PSRC1 IL13RA2 MEOX2 CALU
